Source: Rummagene, which extracts columns of genes from supplementary tables. Genes are given as human symbols even where the study used another organism, and not in the table's order.

Genes (10): BCL11B, BCL7A, EDC3, EXOC5, OCRL, PDGFRA, PTPN4, RALA, RARB, VGLL3
Column: ott-13-4271.nxml--mRNA
Caption: By screening, we obtained **2**  Several of the miRNA–mRNA Pairs Obtained from This AnalysisBCL7APDGFRABCL11BOCRLRARBRALAEXOC5VGLL3PTPN4EDC3

Paper: PMC7244246
